Source: Rummagene, which extracts columns of genes from supplementary tables. Genes are given as human symbols even where the study used another organism, and not in the table's order.

Genes (149): AADAT AASDHPPT ACACA ACADSB ACAT2 ACER3 ACSL6 ADCY2 ADCY5 ADK ADSL AGL AGMAT AGPAT2 AGPS ALDH7A1 ALG14 ALG6 ALG8 AMD1 ARG2 ARSA B3GALT4 B4GALT4 BCKDHB C1GALT1 CDS1 CHPF CHPT1 CHST1 CHST14 CHST15 CHST3 CKB CKMT2 CMAS COQ2 COQ3 COX11 COX6A1 COX7B COX8A CPOX CRLS1 CTH CYB5R3 CYP2J2 CYP2R1 DCK DDC DHCR7 DLAT DPYD DTYMK EHHADH ELOVL6 ELOVL7 ENOPH1 ENPP2 ETHE1 ETNK1 FUT4 GAA GALNT3 GCAT GCLC GCLM GDPD3 GLCE GLO1 GPD1L GPD2 GYG2 HADH HGSNAT HMGCR HMGCS1 HS3ST2 HS3ST3A1 HS6ST2 HSD17B10 HSD17B12 HSD17B4 IDH3G IDS INMT L2HGDH LBR LCLAT1 LHPP LPCAT2 LPL MAN2B1 MCAT MCCC2 MTHFD2L MTMR2 NANP NT5E NUDT12 PAICS PANK1 PANK3 PCK1 PDSS1 PDSS2 PFKFB3 PGM2 PIK3C2A PIK3C3 PIP5K1B PLA2G12A PLCB1 PLCD1 PLCG2 PLCH1 PLD3 PNPO POLR2A POLR2B POLR2D PPAT PRPS2 PSAT1 PSTK PTGES3 PYGM RIMKLB RRM1 SAT1 SCD SCLY SDS SEPSECS SGMS1 SLC37A4 SMPD1 SORD SPTLC1 SQLE ST3GAL1 ST3GAL4 ST6GAL1 TK2 TPMT UGT8 UPP1 UST XYLB
Column: ADVS-12-e01333-s001.xlsx-Table_S1-Table_S1_Significant_metabolic-related_prognostic_genes_in_meta_training_cohort_via_cox_regression

Genes (21): ALG6 ARSA CKMT2 COQ2 COX11 COX7B DDC ETHE1 GAA HGSNAT HMGCS1 HSD17B12 HSD17B4 LHPP LPCAT2 LPL MAN2B1 NT5E SMPD1 ST3GAL1 TK2
Column: ADVS-12-e01333-s001.xlsx-Table_S2-Unnamed_1

Genes (28): BATF BCCIP BMP5 BNIP3L CCL28 DACT3 EEF1A2 FGF18 GADD45B GCNT2 IGF2BP3 IL23A INSIG2 IZUMO2 LIF MAGEA1 MPHOSPH6 NOVA1 NOX4 PHYHIPL PNPLA4 POU4F1 RBP1 SFRP1 SLCO4C1 SLIT2 TP53 VGF
Column: ADVS-12-e01333-s001.xlsx-Table_S3-Unnamed_3

Genes (1456): A3GALT2 A4GALT AACS AADAT AANAT AASS ABAT ABHD14A-ACY1 ABO ACAA1 ACAA2 ACACA ACACB ACAD8 ACADL ACADM ACADS ACADSB ACADVL ACAT1 ACAT2 ACER1 ACER2 ACER3 ACHE ACLY ACMSD ACO1 ACO2 ACOT1 ACOT12 ACOT2 ACOT4 ACOT7 ACOT8 ACOX1 ACOX2 ACOX3 ACSBG1 ACSBG2 ACSF3 ACSL1 ACSL3 ACSL4 ACSL5 ACSL6 ACSS1 ACSS2 ACY1 ACYP1 ACYP2 ADA ADA2 ADCY1 ADCY10 ADCY2 ADCY3 ADCY4 ADCY5 ADCY6 ADCY7 ADCY8 ADCY9 ADH1A ADH1B ADH1C ADH4 ADH5 ADH6 ADH7 ADI1 ADK ADO ADPGK ADPRM ADSL ADSS1 ADSS2 AFMID AGA AGK AGL AGMAT AGPAT1 AGPAT2 AGPAT3 AGPAT4 AGPAT5 AGPS AGXT AGXT2 AHCY AHCYL1 AHCYL2 AK1 AK2 AK3 AK4 AK5 AK6 AK7 AK8 AK9 AKR1A1 AKR1B1 AKR1B10 AKR1C1 AKR1C2 AKR1C3 AKR1C4 AKR1D1 ALAS1 ALAS2 ALDH18A1 ALDH1B1 ALDH2 ALDH3A1 ALDH3A2 ALDH3B1 ALDH3B2 ALDH4A1 ALDH5A1 ALDH6A1 ALDH7A1 ALDH8A1 ALDH9A1 ALDOA ALDOB ALDOC ALG1 ALG10 ALG10B ALG11 ALG12 ALG13 ALG14 ALG2 ALG3 ALG5 ALG6 ALG8 ALG9 ALLC ALOX12 ALOX12B ALOX15 ALOX15B ALOX5 AMACR AMD1 AMDHD1 AMDHD2 AMPD1 AMPD2 AMPD3 AMT AMY1A AMY1B AMY1C AMY2A AMY2B ANPEP AOC1 AOC2 AOC3 AOX1 APIP APRT ARG1 ARG2 ARSA ARSB ASAH1 ASAH2 ASH1L ASL ASMT ASMTL ASNS ASPA ASPNAT ASRGL1 ASS1 ATIC ATP12A ATP4A ATP4B ATP5F1A ATP5F1B ATP5F1C ATP5F1D ATP5F1E ATP5MC1 ATP5MC2 ATP5MC3 ATP5ME ATP5MF ATP5MG ATP5PB ATP5PD ATP5PF ATP5PO ATP6AP1 ATP6V0A1 ATP6V0A2 ATP6V0A4 ATP6V0B ATP6V0C ATP6V0D1 ATP6V0D2 ATP6V0E1 ATP6V0E2 ATP6V1A ATP6V1B1 ATP6V1B2 ATP6V1C1 ATP6V1C2 ATP6V1D ATP6V1E1 ATP6V1E2 ATP6V1F ATP6V1G1 ATP6V1G2 ATP6V1G3 ATP6V1H AUH AZIN2 B3GALNT1 B3GALNT2 B3GALT1 B3GALT2 B3GALT4 B3GALT5 B3GALT6 B3GAT1 B3GAT2 B3GAT3 B3GLCT B3GNT2 B3GNT3 B3GNT4 B3GNT5 B3GNT6 B3GNT7 B4GALNT1 B4GALNT3 B4GALNT4 B4GALT1 B4GALT2 B4GALT3 B4GALT4 B4GALT5 B4GALT6 B4GALT7 B4GAT1 BAAT BBOX1 BCAT1 BCAT2 BCKDHA BCKDHB BHMT BHMT2 BPGM C1GALT1 C1GALT1C1 C1GALT1C1L CAD CAMKMT CANT1 CARNMT1 CARNS1 CAT CBR1 CBR3 CBR4 CBS CDA CDIPT CDO1 CDS1 CDS2 CEL CEPT1 CERK CERS1 CERS2 CERS3 CERS4 CERS5 CERS6 CH25H CHAC1 CHAC2 CHAT CHDH CHIA CHIT1 CHKA CHKB CHPF CHPF2 CHPT1 CHST1 CHST10 CHST11 CHST12 CHST13 CHST14 CHST15 CHST2 CHST3 CHST4 CHST6 CHST7 CHST8 CHST9 CHSY1 CHSY3 CKB CKM CKMT1A CKMT1B CKMT2 CMAS CMPK1 CMPK2 CNDP1 CNDP2 COLGALT1 COLGALT2 COMT COQ2 COQ3 COQ5 COQ6 COQ7 COX10 COX11 COX15 COX17 COX4I1 COX4I2 COX5A COX5B COX6A1 COX6A2 COX6B1 COX6B2 COX6C COX7A1 COX7A2 COX7A2L COX7B COX7B2 COX7C COX8A COX8C COXFA4 COXFA4L2 CPS1 CPT1A CPT1B CPT1C CPT2 CRLS1 CRPPA CRYL1 CS CSAD CSGALNACT1 CSGALNACT2 CTH CTPS1 CTPS2 CYB5R1 CYB5R2 CYB5R3 CYB5R4 CYB5R5 CYC1 CYCS CYP11A1 CYP11B1 CYP11B2 CYP17A1 CYP19A1 CYP1A1 CYP1A2 CYP1B1 CYP21A2 CYP24A1 CYP27A1 CYP27B1 CYP2A6 CYP2A7 CYP2B6 CYP2C19 CYP2C8 CYP2C9 CYP2E1 CYP2J2 CYP2R1 CYP2U1 CYP39A1 CYP3A4 CYP3A5 CYP3A7 CYP3A7-CYP3A51P CYP46A1 CYP4F2 CYP4F3 CYP4F8 CYP51A1 CYP7A1 CYP7B1 CYP8B1 DAD1 DAO DBH DBT DCK DCT DCTD DCTPP1 DCXR DDC DDO DDOST DEGS1 DEGS2 DERA DGAT1 DGAT2 DGKA DGKB DGKD DGKE DGKG DGKH DGKI DGKK DGKQ DGKZ DGLUCY DGUOK DHCR24 DHCR7 DHDH DHODH DHRS11 DHTKD1 DLAT DLD DLST DMGDH DNMT1 DNMT3A DNMT3B DOLK DOLPP1 DOT1L DPAGT1 DPM1 DPM2 DPM3 DPYD DPYS DSE DTYMK DUT EBP ECHS1 ECI1 ECI2 EHHADH EHMT1 EHMT2 ELOVL1 ELOVL2 ELOVL3 ELOVL4 ELOVL5 ELOVL6 ELOVL7 ENGASE ENO1 ENO2 ENO3 ENO4 ENOPH1 ENOSF1 ENPP1 ENPP2 ENPP3 ENPP4 ENPP6 ENPP7 ENTPD1 ENTPD2 ENTPD3 ENTPD4 ENTPD5 ENTPD6 ENTPD8 EOGT EPHX2 ETNK1 ETNK2 ETNPPL EXT1 EXT2 EXTL1 EXTL2 EXTL3 EZH1 EZH2 FADS2 FAH FAHD1 FASN FBP1 FBP2 FCSK FDFT1 FH FHIT FIG4 FKRP FKTN FOLH1 FPGT FTCD FUCA1 FUCA2 FUT1 FUT2 FUT3 FUT4 FUT5 FUT6 FUT7 FUT8 FUT9 G6PC1 G6PC2 G6PC3 G6PD GAA GAD1 GAD2 GADL1 GAL3ST1 GALC GALE GALK1 GALK2 GALM GALNS GALNT1 GALNT10 GALNT11 GALNT12 GALNT13 GALNT14 GALNT15 GALNT16 GALNT17 GALNT18 GALNT2 GALNT3 GALNT4 GALNT5 GALNT6 GALNT7 GALNT8 GALNT9 GALNTL5 GALNTL6 GALT GAMT GANAB GANC GAPDH GAPDHS GART GATM GBA1 GBA2 GBA3 GBE1 GBGT1 GCAT GCDH GCK GCLC GCLM GCNT1 GCNT2 GCNT3 GCNT4 GCSH GDA GDPD1 GDPD3 GFPT1 GFPT2 GFUS GGCT GGCX GGT1 GGT5 GGT6 GGT7 GK GK2 GLA GLB1 GLCE GLDC GLO1 GLS GLS2 GLUD1 GLUD2 GLUL GLYCTK GMDS GMPPA GMPPB GMPR GMPR2 GMPS GNE GNMT GNPAT GNPDA1 GNPDA2 GNPNAT1 GNS GOT1 GOT1L1 GOT2 GPAA1 GPAM GPAT2 GPAT3 GPAT4 GPCPD1 GPD1 GPD1L GPD2 GPI GPLD1 GPT GPT2 GPX1 GPX2 GPX3 GPX4 GPX5 GPX6 GPX7 GPX8 GRHPR GSR GSS GSTA1 GSTA2 GSTA3 GSTA4 GSTA5 GSTK1 GSTM1 GSTM2 GSTM3 GSTM4 GSTM5 GSTO1 GSTO2 GSTP1 GSTT1 GSTT2 GSTT2B GSTZ1 GUCY1A1 GUCY1A2 GUCY1B1 GUCY2C GUCY2D GUCY2F GUK1 GUSB GXYLT1 GXYLT2 GYG1 GYG2 GYS1 GYS2 H6PD HAAO HACD1 HACD2 HACD3 HACD4 HADH HADHA HADHB HAGH HAL HDC HDDC2 HDDC3 HEXA HEXB HEXD HGD HGSNAT HIBADH HIBCH HK1 HK2 HK3 HKDC1 HMGCL HMGCLL1 HMGCS1 HMGCS2 HNMT HOGA1 HPD HPGDS HPRT1 HPSE HPSE2 HS2ST1 HS3ST1 HS3ST2 HS3ST3A1 HS3ST3B1 HS3ST5 HS6ST1 HS6ST2 HS6ST3 HSD11B1 HSD11B1L HSD11B2 HSD17B1 HSD17B10 HSD17B12 HSD17B2 HSD17B3 HSD17B4 HSD17B6 HSD17B7 HSD17B8 HSD3B1 HSD3B2 HSD3B7 HTD2 HYAL1 HYAL2 HYAL3 HYAL4 HYKK IDH1 IDH2 IDH3A IDH3B IDH3G IDNK IDO1 IDO2 IDS IDUA IL4I1 IMPA1 IMPA2 IMPDH1 IMPDH2 INMT INPP1 INPP4A INPP4B INPP5A INPP5B INPP5D INPP5E INPP5F INPP5J INPP5K INPPL1 IPMK IPPK ISYNA1 ITPA ITPK1 ITPKA ITPKB ITPKC IVD JMJD7-PLA2G4B KDSR KHK KL KMO KMT2A KMT2B KMT2C KMT2D KMT2E KMT5A KMT5B KMT5C KYAT1 KYAT3 KYNU L3HYPDH LACC1 LALBA LANCL1 LAP3 LARGE1 LARGE2 LBR LCAT LCLAT1 LCT LDHA LDHAL6A LDHAL6B LDHB LDHC LDHD LFNG LHPP LIPA LIPC LIPF LIPG LPCAT1 LPCAT2 LPCAT3 LPCAT4 LPGAT1 LPIN1 LPIN2 LPIN3 LPL LRTOMT LSS LTA4H LTC4S LYPLA1 LYPLA2 MAN1A1 MAN1A2 MAN1B1 MAN1C1 MAN2A1 MAN2A2 MAN2B1 MAN2B2 MAN2C1 MANBA MAOA MAOB MARS1 MARS2 MAT1A MAT2A MAT2B MBOAT1 MBOAT2 MBOAT7 MCAT MCCC1 MCCC2 MCEE MDH1 MDH2 ME1 ME2 ME3 MECOM MECR MFNG MGAM MGAM2 MGAT1 MGAT2 MGAT3 MGAT4A MGAT4B MGAT4C MGAT4D MGAT5 MGAT5B MGLL MGST1 MGST2 MGST3 MIF MINPP1 MIOX MLYCD MMUT MOGAT1 MOGAT2 MOGAT3 MOGS MPI MPPE1 MPST MRI1 MSMO1 MT-ATP6 MT-ATP8 MT-CO1 MT-CO2 MT-CO3 MT-CYB MT-ND1 MT-ND2 MT-ND3 MT-ND4 MT-ND4L MT-ND5 MT-ND6 MTAP MTM1 MTMR1 MTMR14 MTMR2 MTMR3 MTMR4 MTMR6 MTMR7 MTMR8 MTR NAGA NAGK NAGLU NAGS NANP NANS NAT1 NAT2 NAT8 NDST1 NDST2 NDST3 NDST4 NDUFA1 NDUFA10 NDUFA11 NDUFA12 NDUFA13 NDUFA2 NDUFA3 NDUFA5 NDUFA6 NDUFA7 NDUFA8 NDUFA9 NDUFAB1 NDUFB1 NDUFB10 NDUFB11 NDUFB2 NDUFB3 NDUFB4 NDUFB5 NDUFB6 NDUFB7 NDUFB8 NDUFB9 NDUFC1 NDUFC2 NDUFC2-KCTD14 NDUFS1 NDUFS2 NDUFS3 NDUFS4 NDUFS5 NDUFS6 NDUFS7 NDUFS8 NDUFV1 NDUFV2 NDUFV3 NEU1 NEU2 NEU3 NEU4 NIT2 NME1 NME1-NME2 NME2 NME3 NME4 NME6 NME7 NOS1 NOS2 NOS3 NPL NPR1 NPR2 NQO1 NSD1 NSD2 NSD3 NSDHL NT5C NT5C1A NT5C1B NT5C1B-RDH14 NT5C2 NT5C3A NT5C3B NT5DC4 NT5E NT5M NTPCR NUDT16 NUDT2 NUDT5 NUDT9 OAT OCRL ODC1 OGDH OGDHL OGT OLAH OPLAH OTC OXCT1 OXCT2 OXSM P4HA1 P4HA2 P4HA3 PAFAH1B1 PAFAH1B2 PAFAH1B3 PAFAH2 PAH PAICS PAPSS1 PAPSS2 PC PCCA PCCB PCK1 PCK2 PCYT1A PCYT1B PCYT2 PDE10A PDE11A PDE1A PDE1B PDE1C PDE2A PDE3A PDE3B PDE4A PDE4B PDE4C PDE4D PDE5A PDE6A PDE6B PDE6C PDE6D PDE6G PDE6H PDE7A PDE7B PDE8A PDE8B PDE9A PDHA1 PDHA2 PDHB PEDS1 PEDS1-UBE2V1 PEMT PFAS PFKFB1 PFKFB2 PFKFB3 PFKFB4 PFKL PFKM PFKP PGAM1 PGAM2 PGAM4 PGAP1 PGD PGK1 PGK2 PGLS PGM1 PGM2 PGM2L1 PGM3 PGS1 PHGDH PHOSPHO1 PHYKPL PI4K2A PI4K2B PI4KA PI4KB PIGA PIGB PIGC PIGF PIGG PIGH PIGK PIGL PIGM PIGN PIGO PIGP PIGQ PIGS PIGT PIGU PIGV PIGW PIGX PIGY PIGZ PIK3C2A PIK3C2B PIK3C2G PIK3C3 PIK3CA PIK3CB PIK3CD PIK3CG PIKFYVE PIP4K2A PIP4K2B PIP4K2C PIP5K1A PIP5K1B PIP5K1C PIP5KL1 PIPOX PISD PKLR PKM PLA1A PLA2G10 PLA2G12A PLA2G12B PLA2G15 PLA2G1B PLA2G2A PLA2G2C PLA2G2D PLA2G2E PLA2G2F PLA2G3 PLA2G4A PLA2G4B PLA2G4C PLA2G4D PLA2G4E PLA2G4F PLA2G5 PLA2G6 PLA2G7 PLAAT3 PLB1 PLCB1 PLCB2 PLCB3 PLCB4 PLCD1 PLCD3 PLCD4 PLCE1 PLCG1 PLCG2 PLCH1 PLCH2 PLCZ1 PLD1 PLD2 PLD3 PLD4 PLOD1 PLOD2 PLOD3 PLPP1 PLPP2 PLPP3 PLPP4 PLPP5 PMM1 PMM2 PNLIP PNLIPRP1 PNLIPRP2 PNLIPRP3 PNMT PNP PNPLA2 PNPLA3 PNPLA6 PNPLA7 POC1B-GALNT4 POFUT1 POFUT2 POGLUT1 POMGNT1 POMGNT2 POMK POMT1 POMT2 PPA1 PPA2 PPAT PPT1 PPT2 PRDM16 PRDM2 PRDM6 PRDM7 PRDM9 PRDX6 PRODH PRODH2 PRPS1 PRPS1L1 PRPS2 PRUNE1 PRXL2B PSAP PSAPL1 PSAT1 PSPH PSTK PTDSS1 PTDSS2 PTEN PTGDS PTGES PTGES2 PTGES3 PTGIS PTGS1 PTGS2 PYCR1 PYCR2 PYCR3 PYGB PYGL PYGM RBKS RENBP RFNG RGN RIMKLA RIMKLB RPE RPEL1 RPIA RPN1 RPN2 RRM1 RRM2 RRM2B RXYLT1 SACM1L SARDH SAT1 SAT2 SC5D SCLY SCP2 SDHA SDHB SDHC SDHD SDS SDSL SELENOI SEPHS1 SEPHS2 SEPSECS SETD1A SETD1B SETD2 SETD7 SETDB1 SETDB2 SETMAR SGMS1 SGMS2 SGPL1 SGPP1 SGPP2 SGSH SHMT1 SHMT2 SI SLC27A5 SLC33A1 SMOX SMPD1 SMPD2 SMPD3 SMPD4 SMS SMYD1 SMYD2 SMYD3 SOAT1 SOAT2 SORD SPAM1 SPHK1 SPHK2 SPTLC1 SPTLC2 SPTLC3 SQLE SRD5A1 SRD5A2 SRD5A3 SRM SRR ST3GAL1 ST3GAL2 ST3GAL3 ST3GAL4 ST3GAL5 ST3GAL6 ST6GAL1 ST6GAL2 ST6GALNAC1 ST6GALNAC2 ST6GALNAC3 ST6GALNAC4 ST6GALNAC5 ST6GALNAC6 ST8SIA1 ST8SIA5 STS STT3A STT3B SUCLA2 SUCLG1 SUCLG2 SULT1E1 SULT2B1 SUV39H1 SUV39H2 SYNJ1 SYNJ2 TAFAZZIN TALDO1 TAT TBXAS1 TCIRG1 TDO2 TECR TH THEM4 THEM5 TIGAR TK1 TK2 TKFC TKT TKTL1 TKTL2 TM7SF2 TMEM86B TMLHE TPH1 TPH2 TPI1 TPO TREH TST TUSC3 TXNDC12 TXNRD1 TXNRD2 TXNRD3 TYMP TYMS TYR TYRP1 UAP1 UAP1L1 UCK1 UCK2 UCKL1 UGCG UGDH UGP2 UGT1A1 UGT1A10 UGT1A3 UGT1A4 UGT1A5 UGT1A6 UGT1A7 UGT1A8 UGT1A9 UGT2A1 UGT2A2 UGT2A3 UGT2B10 UGT2B11 UGT2B15 UGT2B17 UGT2B28 UGT2B4 UGT2B7 UGT8 UMPS UPB1 UPP1 UPP2 UQCR10 UQCR11 UQCRB UQCRC1 UQCRC2 UQCRFS1 UQCRH UQCRHL UQCRQ URAD UROC1 UST UXS1 VKORC1 VKORC1L1 XDH XXYLT1 XYLB XYLT1 XYLT2
Column: ADVS-12-e01333-s001.xlsx-Table_S6-Table_S6_Metabolic-related_genes_from_KEGG_and_Reactome_database

Paper: PMC12499476
